Paper: PMC11080860
Gene lists read by software from the paper's tables and supplementary files (Rummagene). Names were converted to human gene symbols, whatever the organism studied; row order is not kept.

Column: JEX2-2-e84-s002.xlsx-Overlap_bovine-Unnamed_3
Genes (172): U2AF1L4 HBE1 KRT24 RPS28 APOH HNRNPM SERPINC1 BIN1 COL6A1 INA CNN1 MAPT NPM1 RAD23B NEFM CAT UBQLN1 FGA AHSG MAP2 CFL1 H2AC21 ACTN1 NHERF1 CP BTN1A1 BPNT2 PDCD5 NDUFV2 SLC1A3 PSMA5 ACTA1 VCAN CANX AGT SNCA MYH11 YWHAE NPTN HSP90AB1 GNAT2 LAMA2 HSPA5 TPM1 RAD23A TPM3 NCAN JCHAIN DPYSL2 RPLP1 SLC12A6 FAM120B NEFH NCAM1 COL5A2 MAG CALM3 FTH1 DES GDI2 TUBB4A YWHAZ TPM4 TPPP YWHAG TAGLN2 CKB ATP5F1A RPLP2 CALD1 LSAMP RAB10 COL1A1 COL1A2 BASP1 CSRP1 LPL S100A1 ZNF789 C3 HP FLNA DBI EPB41L3 ANXA2 TTR MAP6 TUBB4B MAP7D1 NDUFA8 HNRNPK EEF2 VIM STMN1 PSAP PRRT2 PRDX2 SELENBP1 BCAN SERPINB6 GP2 PKM TUBB2A GAP43 ZYX HNRNPU PCDH20 HSPD1 LASP1 SERPINA1 ECM1 EPB41L2 SOD1 ACTBL2 MYH7 NUCLEOLIN S100B CD44 SNCB ALB LTBP4 TFF2 ICAM5 HSPA1B RTN1 PTGES3 HSPA9 LDHB MGAT2 MARCKS ATP5F1B HSPB1 FBN1 COL3A1 KMT2C GFAP DYNC1H1 ATP5IF1 HNRNPA2B1 AMPH PEBP1 TXN MDH2 ERP29 CA2 CFB EIF5A TUBB3 CLU MAP1B AOC3 HSPA8 GC CD163L1 FLNC H2BC12 MAP1A DDX17 MFGE8 FN1 CPLX1 SNAP25 TAGLN CLTB TPI1 MYLK TMSB4X TNC RPL12 LTF ADD1 TUBA4A

Column: JEX2-2-e84-s002.xlsx-EXCLUSIVE_BHI_Bovine-Unnamed_3
Genes (107): DCTN2 CAVIN3 EPPK1 ACBD7 DNAJA2 LTBP2 RRBP1 SYNM AHNAK2 HNRNPD COL4A2 HSPD1 FTL HSPG2 FASN CLTA SFPQ PVALB NDUFS3 TRRAP NEGR1 CYCS ADGRA2 VDAC2 PIGR CKM AKAP12 VTN HNRNPAB OXR1 HSPB6 S100A12 TNS1 BAIAP2 THBS4 FABP3 ITGA1 NFIA PLIN2 UQCRH ACO2 S100A9 PFDN6 PRNP DBN1 WDR44 PGRMC1 PABPC1 SNAP91 MYH9 PURA SEPTIN7 RTN4 ANXA1 MYL2 HGS PARK7 CADM2 SENP6 DAG1 SERPING1 NACAD CHGA PCDH1 SCARB2 MYH10 COL4A5 MAP4 VASH2 ADIRF NRCAM PTGDS VAPB SPTAN1 BSN PLEC STX1B SNAP23 RBP4 HSBP1 RAB7A DLST MAP2K2 MB LAMC1 LDB3 CA3 CNP BCAS1 SERPINF2 FBN2 CPLX2 STX1A SORBS2 DYNC1LI2 ADD2 TLN1 TMOD2 CD59 NACA CORO1B ATP1A1 LAMB1 NEFL WARS1 TIMM8A VDAC1

Column: JEX2-2-e84-s002.xlsx-EXCLUSIVE_D-BHI_Bovine-Unnamed_3
Genes (20): VCP RPSA PSMB6 AFM LCT NFAT5 VNN1 SI PSMB1 EFHC2 PCMTD1 ITIH2 PSMA8 SERPINF1 C2 APEH SLC19A3 FDPS ITIH3 PSMA1
